Paper: PMC11421834
Gene lists read by software from the paper's tables and supplementary files (Rummagene). Names were converted to human gene symbols, whatever the organism studied; row order is not kept.

Column: NIHMS2007334-supplement-Appendix_and_Supplement.docx-6-DiscoveRx_Gene_Symbol; NIHMS2007334-supplement-Appendix_and_Supplement.docx-7-DiscoveRx_Gene_Symbol; NIHMS2007334-supplement-Appendix_and_Supplement.docx-8-DiscoveRx_Gene_Symbol
Genes (359): AAK1 ABL2 ACVR1 ACVR1B ACVR2A ACVR2B ACVRL1 AKT1 AKT2 AKT3 ALK ANKK1 AURKA AURKB AURKC AXL BLK BMP2K BMPR1A BMPR1B BMPR2 BMX BRAF BRSK1 BRSK2 BTK BUB1 CAMK1 CAMK1D CAMK1G CAMK2A CAMK2B CAMK2D CAMK2G CAMK4 CAMKK1 CAMKK2 CASK CDC42BPA CDC42BPB CDC42BPG CDK11A CDK11B CDK13 CDK14 CDK15 CDK16 CDK17 CDK18 CDK2 CDK3 CDK4 CDK5 CDK7 CDK8 CDK9 CDKL1 CDKL2 CDKL3 CDKL5 CHEK1 CHEK2 CHUK CILK1 CIT CLK1 CLK2 CLK3 CLK4 COQ8A COQ8B CSF1R CSK CSNK1A1 CSNK1A1L CSNK1D CSNK1E CSNK1G1 CSNK1G2 CSNK1G3 CSNK2A1 CSNK2A2 DAPK1 DAPK2 DAPK3 DCLK1 DCLK2 DCLK3 DDR1 DDR2 DMPK DSTYK DYRK1A DYRK1B DYRK2 EGFR EIF2AK1 EIF2AK2 EPHA1 EPHA2 EPHA3 EPHA4 EPHA5 EPHA6 EPHA7 EPHA8 EPHB1 EPHB2 EPHB3 EPHB4 EPHB6 ERBB2 ERBB3 ERBB4 ERN1 FER FES FGFR1 FGFR2 FGFR3 FGFR4 FGR FLT1 FLT3 FLT4 FRK FYN GAK GRK1 GRK2 GRK3 GRK4 GRK7 GSK3A GSK3B HASPIN HCK HIPK1 HIPK2 HIPK3 HIPK4 HUNK IGF1R IKBKB IKBKE INSR INSRR IRAK1 IRAK3 IRAK4 ITK KDR KIT LATS1 LATS2 LCK LIMK1 LIMK2 LRRK2 LTK LYN MAK MAP2K1 MAP2K2 MAP2K3 MAP2K4 MAP2K5 MAP2K6 MAP2K7 MAP3K1 MAP3K10 MAP3K11 MAP3K13 MAP3K15 MAP3K19 MAP3K2 MAP3K20 MAP3K3 MAP3K4 MAP3K5 MAP3K6 MAP3K9 MAP4K1 MAP4K2 MAP4K3 MAP4K4 MAP4K5 MAPK1 MAPK10 MAPK15 MAPK3 MAPK7 MAPK8 MAPK9 MAPKAPK2 MAPKAPK5 MARK1 MARK2 MARK3 MARK4 MAST1 MATK MELK MERTK MET MINK1 MKNK1 MKNK2 MST1 MST1R MTOR MUSK MYLK MYLK2 MYLK4 MYO3A MYO3B NEK1 NEK10 NEK11 NEK2 NEK3 NEK4 NEK5 NEK6 NEK7 NEK9 NIM1K NLK NTRK1 NTRK2 NTRK3 NUAK1 NUAK2 OSR1 PAK1 PAK2 PAK3 PAK4 PAK5 PAK6 PDGFRA PDGFRB PDPK1 PHKG1 PHKG2 PI4KB PIK3C2B PIK3C2G PIK3C3 PIK3CA PIK3CB PIK3CD PIK3CG PIKFYVE PIM1 PIM2 PIM3 PIP4K2B PIP4K2C PIP5K1A PIP5K1C PKMYT1 PKN1 PKN2 PLK1 PLK2 PLK3 PLK4 PRKCD PRKCE PRKCH PRKCI PRKCQ PRKD1 PRKD2 PRKD3 PRKG1 PRKG2 PRKX PTK2 PTK2B PTK6 RAF1 RET RIOK1 RIOK2 RIOK3 RIPK1 RIPK2 RIPK4 ROCK1 ROCK2 ROS1 RPS6KB1 SBK1 SGK1 SGK2 SGK3 SIK2 SIK3 SLK SNRK SRC SRMS SRPK1 SRPK2 SRPK3 STK10 STK11 STK16 STK17A STK17B STK24 STK25 STK26 STK3 STK32A STK32B STK32C STK33 STK35 STK36 STK38L STK39 SYK TAOK1 TAOK2 TAOK3 TBK1 TEC TEK TESK1 TGFBR1 TGFBR2 TIE1 TLK1 TLK2 TNIK TNK1 TNK2 TNNI3K TRPM6 TSSK1B TSSK3 TTK TXK TYRO3 ULK1 ULK2 ULK3 VRK2 WEE1 WEE2 WNK1 WNK2 WNK3 WNK4 ZAP70

Column: NIHMS2007334-supplement-Appendix_and_Supplement.docx-6-Entrez; NIHMS2007334-supplement-Appendix_and_Supplement.docx-7-Entrez; NIHMS2007334-supplement-Appendix_and_Supplement.docx-8-Entrez
Genes (389): AAK1 ABL1 ABL2 ACVR1 ACVR1B ACVR2A ACVR2B ACVRL1 AKT1 AKT2 AKT3 ALK ANKK1 AURKA AURKB AURKC AXL BLK BMP2K BMPR1A BMPR1B BMPR2 BMX BRAF BRSK1 BRSK2 BTK BUB1 CAMK1 CAMK1D CAMK1G CAMK2A CAMK2B CAMK2D CAMK2G CAMK4 CAMKK1 CAMKK2 CASK CDC42BPA CDC42BPB CDC42BPG CDK11A CDK11B CDK13 CDK14 CDK15 CDK16 CDK17 CDK18 CDK19 CDK2 CDK3 CDK4 CDK5 CDK7 CDK8 CDK9 CDKL1 CDKL2 CDKL3 CDKL5 CHEK1 CHEK2 CHUK CILK1 CIT CLK1 CLK2 CLK3 CLK4 COQ8A COQ8B CSF1R CSK CSNK1A1 CSNK1A1L CSNK1D CSNK1E CSNK1G1 CSNK1G2 CSNK1G3 CSNK2A1 CSNK2A2 DAPK1 DAPK2 DAPK3 DCLK1 DCLK2 DCLK3 DDR1 DDR2 DMPK DSTYK DYRK1A DYRK1B DYRK2 EGFR EIF2AK1 EIF2AK2 EIF2AK4 EPHA1 EPHA2 EPHA3 EPHA4 EPHA5 EPHA6 EPHA7 EPHA8 EPHB1 EPHB2 EPHB3 EPHB4 EPHB6 ERBB2 ERBB3 ERBB4 ERN1 FER FES FGFR1 FGFR2 FGFR3 FGFR4 FGR FLT1 FLT3 FLT4 FRK FYN GAK GRK1 GRK2 GRK3 GRK4 GRK7 GSK3A GSK3B HASPIN HCK HIPK1 HIPK2 HIPK3 HIPK4 HUNK IGF1R IKBKB IKBKE INSR INSRR IRAK1 IRAK3 IRAK4 ITK JAK1 JAK2 JAK3 KDR KIT LATS1 LATS2 LCK LIMK1 LIMK2 LRRK2 LTK LYN MAK MAP2K1 MAP2K2 MAP2K3 MAP2K4 MAP2K5 MAP2K6 MAP2K7 MAP3K1 MAP3K10 MAP3K11 MAP3K12 MAP3K13 MAP3K14 MAP3K15 MAP3K19 MAP3K2 MAP3K20 MAP3K3 MAP3K4 MAP3K5 MAP3K6 MAP3K7 MAP3K9 MAP4K1 MAP4K2 MAP4K3 MAP4K4 MAP4K5 MAPK1 MAPK10 MAPK11 MAPK12 MAPK13 MAPK14 MAPK15 MAPK3 MAPK4 MAPK6 MAPK7 MAPK8 MAPK9 MAPKAPK2 MAPKAPK5 MARK1 MARK2 MARK3 MARK4 MAST1 MATK MELK MERTK MET MINK1 MKNK1 MKNK2 MST1R MTOR MUSK MYLK MYLK2 MYLK3 MYLK4 MYO3A MYO3B NEK1 NEK10 NEK11 NEK2 NEK3 NEK4 NEK5 NEK6 NEK7 NEK9 NLK NTRK1 NTRK2 NTRK3 NUAK1 NUAK2 OXSR1 PAK1 PAK2 PAK3 PAK4 PAK5 PAK6 PDGFRA PDGFRB PDPK1 PHKG1 PHKG2 PI4KB PIK3C2B PIK3C2G PIK3C3 PIK3CA PIK3CB PIK3CD PIK3CG PIKFYVE PIM1 PIM2 PIM3 PIP4K2B PIP4K2C PIP5K1A PIP5K1C PKMYT1 PKN1 PKN2 PLK1 PLK2 PLK3 PLK4 PNCK PRKAA1 PRKAA2 PRKACA PRKACB PRKCD PRKCE PRKCH PRKCI PRKCQ PRKD1 PRKD2 PRKD3 PRKG1 PRKG2 PRKX PRP4K PTK2 PTK2B PTK6 RAF1 RET RIOK1 RIOK2 RIOK3 RIPK1 RIPK2 RIPK4 ROCK1 ROCK2 ROS1 RPS6KA1 RPS6KA2 RPS6KA3 RPS6KA4 RPS6KA5 RPS6KA6 RPS6KB1 SBK1 SGK1 SGK2 SGK3 SIK1 SIK2 SLK SNRK SRC SRMS SRPK1 SRPK2 SRPK3 STK10 STK11 STK16 STK17A STK17B STK24 STK25 STK26 STK3 STK32A STK32B STK32C STK33 STK35 STK36 STK38 STK38L STK39 STK4 SYK TAOK1 TAOK2 TAOK3 TBK1 TEC TEK TESK1 TGFBR1 TGFBR2 TIE1 TLK1 TLK2 TNIK TNK1 TNK2 TNNI3K TRPM6 TSSK1B TSSK3 TTK TXK TYK2 TYRO3 ULK1 ULK2 ULK3 VRK2 WEE1 WEE2 WNK1 WNK2 WNK3 WNK4 YES1 ZAP70
